Source: Rummagene, which extracts columns of genes from supplementary tables. Genes are given as human symbols even where the study used another organism, and not in the table's order.

Genes (7): ALKBH5, FTO, IGF2BP1, METTL14, METTL3, YTHDF1, YTHDF2
Column: 13045_2019_Article_805.nxml--Proteins
Caption: and readers, which respectively add, remove, or read an m6A site. Methyltransferase-like 3 (METTL3), METTL**1**  Roles of m6A key members in cancersMETTL3METTL14FTOALKBH5YTHDF1YTHDF2IGF2BP1

Paper: PMC6874823
